Paper: PMC5821759
Gene lists read by software from the paper's tables and supplementary files (Rummagene). Names were converted to human gene symbols, whatever the organism studied; row order is not kept.

Column: 41398_2018_95_MOESM1_ESM.docx-1-Gene
Caption: this study were obtained from three subjects diagnosed with the schizophrenia spectrum (Supplemental Table **1**)  Supplementary Information
Genes (10): EFNB2, VEGFA, KDR, B2M, SLIT2, EFNA1, NTN1, SEMA3A, GAPDH, NRP1
